Paper: PMC8476522
Gene lists read by software from the paper's tables and supplementary files (Rummagene). Names were converted to human gene symbols, whatever the organism studied; row order is not kept.

Column: 41598_2021_Article_98819.nxml--Gene
Caption: °C (3 min); 40 cycles of 95 °C (10 s), 65 °C (15 s), 7**2**  Primers used for qPCRFASCD40TLR4NF-kBGR11β-HSD1TBP
Genes (5): CD40, FAS, NFKB1, TBP, TLR4
